Source: Rummagene, which extracts columns of genes from supplementary tables. Genes are given as human symbols even where the study used another organism, and not in the table's order.

Genes (1563): AARD, ABCA9, ABCC8, ABCG2, ABHD1, ABO, ACAA2, ACER1, ACKR1, ACKR2, ACRV1, ACSBG2, ACTA1, ACTN2, ACTN3, ADAM22, ADAMTS15, ADAMTS16, ADAMTS5, ADAMTSL1, ADAMTSL3, ADARB2, ADCY2, ADGRA1, ADGRG2, ADGRG5, ADGRL2, ADGRL3, ADH1C, ADM2, ADORA1, ADPRHL1, ADRA1D, AEBP1, AFF3, AGBL4, AGPAT1, AGR2, AJM1, AKAP14, AKR1C1, AKR1C2, AKR1C3, AKR1E2, ALB, ALDH1A3, ALKAL2, ALPL, ALX1, ALX3, AMDHD1, AMH, AMY2A, ANGPT1, ANK3, ANKRD1, ANKRD18A, ANKRD2, ANKRD35, ANLN, ANO3, ANO4, ANXA13, ANXA2R, AP1M2, AP3B2, APC2, APLN, APOB, AQP1, AQP4, AR, ARHGAP11A, ARHGAP28, ARHGAP44, ARHGAP6, ARHGEF16, ARHGEF28, ARHGEF3, ARHGEF33, ARHGEF39, ARID5B, ARL4C, ARMH1, ARMH4, ARPP21, ARRDC5, ART3, ART4, ART5, ASF1B, ASIC4, ASPA, ASPG, ASPHD1, ASPM, ASXL3, ATCAY, ATF6B, ATG9B, ATOH8, ATP13A4, ATP1A2, ATP1A3, ATP2B2, ATP2B3, ATP6V0D2, ATRNL1, AUNIP, AURKA, AURKB, B4GALNT1, B4GALNT3, BACH2, BARX1, BCAN, BCAR3, BCAS1, BCAS4, BCAT1, BCHE, BCORL1, BEGAIN, BEND5, BHLHE41, BHMT, BIK, BIRC5, BLM, BMERB1, BMP5, BMPR1B, BOC, BPIFA2, BRCA2, BRINP3, BRIP1, BRSK2, BST1, BTBD19, BUB1, BUB1B, C10orf90, C11orf87, C14orf132, C14orf39, C16orf89, C19orf33, C1GALT1C1L, C1QTNF12, C1QTNF4, C1QTNF7, C1orf116, C20orf203, C2orf72, C3, C4A, C6, C6orf163, C6orf58, C8orf34, C8orf48, CA12, CA14, CAB39L, CABYR, CACNA1D, CACNA2D1, CACNB2, CACNG4, CADM2, CADM3, CALCR, CALY, CAMK1G, CAMK2N1, CAMK2N2, CAMK4, CAPN11, CASP12, CATSPERT, CCDC126, CCDC144A, CCDC152, CCDC160, CCDC33, CCDC62, CCDC80, CCDC81, CCDC89, CCHCR1, CCL13, CCL26, CCL7, CCN1, CCN2, CCN4, CCNA2, CCNB1, CCNB2, CCNE1, CCNE2, CCNF, CCNI2, CCNP, CCR9, CD163L1, CD177, CD19, CD200, CD209, CD28, CD300LG, CD5L, CD8A, CDC20, CDC25C, CDC45, CDC50B, CDC6, CDC7, CDCA2, CDCA3, CDCA5, CDCA7, CDCA8, CDH10, CDH2, CDH5, CDK1, CDK15, CDK5R2, CDKN3, CDO1, CDON, CDR2L, CDRT4, CDT1, CEACAM6, CEBPD, CELF4, CELSR1, CEMIP, CEND1, CENPA, CENPE, CENPF, CENPI, CENPK, CENPM, CENPU, CEP55, CERS4, CES4A, CFAP100, CFAP221, CFAP43, CFAP44, CFAP47, CFAP58, CFAP70, CFAP91, CFHR3, CGB7, CH25H, CHD5, CHEK1, CHI3L1, CHI3L2, CHN2, CHODL, CHP2, CHRM1, CHRM3, CHRNA4, CHRNA5, CHRNA6, CHRNB3, CHST9, CILP2, CKAP2L, CKMT1B, CKS2, CLDN2, CLDN6, CLEC11A, CLEC12B, CLEC2A, CLEC3B, CLEC4E, CLEC4G, CLEC9A, CLGN, CLIC6, CLXN, CMKLR1, CMKLR2, CNDP1, CNN2, CNR1, CNTFR, CNTN1, CNTN4, CNTNAP2, CNTNAP3, COL18A1, COL20A1, COL23A1, COL25A1, COL28A1, COL3A1, COL4A4, COL5A1, COL6A3, COL6A6, COL7A1, COL8A1, COL8A2, COL9A2, COL9A3, COLEC11, COLQ, CPA1, CPA2, CPA4, CPE, CPLX2, CPNE4, CPNE5, CPNE7, CPO, CPXM2, CR1, CRABP1, CRB1, CRIP2, CRIP3, CRMP1, CRTAC1, CRYBB3, CSGALNACT1, CST1, CTSC, CTSF, CTSK, CTSV, CTTNBP2, CXCL1, CXCL12, CXCL5, CXCL6, CXCL8, CXCR6, CXXC4, CXorf49, CXorf49B, CYP11A1, CYP1B1, CYP27B1, CYP3A4, CYP3A5, CYP3A7, CYP46A1, CYP4B1, CYP4F12, CYP4X1, CYP4Z1, CYS1, DAAM1, DBX2, DCDC1, DCDC2, DCLK1, DCT, DCX, DDAH1, DDIAS, DDN, DENND2A, DEPDC1, DEPDC1B, DHRS2, DIAPH3, DIRAS1, DKK3, DKKL1, DLEC1, DLG2, DLGAP2, DLGAP3, DLGAP5, DLL1, DLX3, DLX4, DLX5, DLX6, DMBX1, DMRT2, DMRT3, DNAAF1, DNAH12, DNAH17, DNAH3, DNAH7, DNAH9, DNAI4, DNAI7, DNAJC22, DNALI1, DNASE1L3, DOK2, DOK5, DOK7, DPEP1, DPF1, DPP6, DPYSL5, DRAXIN, DRC3, DRD2, DSC1, DSC3, DSG2, DTL, DTX1, DUSP1, DYNLRB2, E2F1, E2F2, E2F7, E2F8, ECM1, ECRG4, ECT2L, EDA, EDAR, EDN3, EEPD1, EFHD1, EFNA2, EFNB2, EFS, EGFL6, EGR1, ELAPOR2, ELAVL2, ELF3, ELFN2, ELL2, ELOVL7, EME1, EMILIN1, EN1, EN2, ENOX1, ENPP1, ENPP6, ENTPD3, EPHA10, EPHA5, EPHA7, EPHX3, ERCC6L, ERFE, ERICH5, ESCO2, ESPL1, ESR2, ESRRB, ESRRG, ESYT3, ETV4, EXO1, EXTL1, EYS, EZH2, F10, F2RL3, F5, FABP7, FADS2, FAIM2, FAM107A, FAM111B, FAM117A, FAM124A, FAM153A, FAM162B, FAM167A, FAM167B, FAM180A, FAM180B, FAM221A, FAM222A, FAM227A, FANCA, FANCI, FAT2, FATE1, FBN3, FBXO2, FBXO32, FCN1, FCRLB, FER1L5, FGD5, FGF12, FGF19, FGF20, FGF7, FGFR3, FGL2, FGR, FHIT, FIBIN, FILIP1, FLG, FMO3, FNDC5, FOLR1, FOS, FOSB, FOXA1, FOXI2, FOXL2, FOXL2NB, FOXM1, FREM2, FRMD1, FRMPD1, FRRS1L, FRZB, FXYD1, FXYD5, FZD7, GABRA2, GABRA3, GABRB2, GABRG2, GAD1, GAD2, GADD45B, GADL1, GALNT17, GALNT9, GAP43, GAPT, GAS2, GASK1A, GATA2, GATA3, GATA4, GATA5, GBP6, GBX1, GBX2, GDA, GDF15, GDF6, GFAP, GFPT2, GFRA1, GGH, GINS1, GINS2, GIPR, GJA3, GLB1L2, GLP2R, GLYATL1, GLYATL2, GMPR, GNG4, GNG7, GNGT1, GOLGA7B, GOLGA8A, GOT1, GPR12, GPR19, GPR27, GPR37, GPR88, GPRIN1, GPX3, GRAMD1B, GREM1, GRHL3, GRIA2, GRIA3, GRID1, GRIK2, GRIN1, GRIN2C, GSC, GSTA1, GSTM3, GSTM5, GSTT2, GSTT2B, GTSE1, H1-2, H1-3, H2AC11, H2AC13, H2AC6, H2BC11, H2BC12, H2BC13, H2BC18, H2BC21, H2BC26, H2BC4, H2BC5, H3C12, H4C8, HAPLN3, HAS2, HASPIN, HBE1, HCN2, HDAC9, HEATR4, HECW2, HEPACAM, HEPH, HJURP, HLA-C, HLA-DQA1, HLA-DQB1, HLA-DRA, HLA-DRB1, HLA-DRB5, HMGA2, HMGCLL1, HMMR, HOXA1, HOXA10, HOXA13, HOXA5, HOXA6, HOXA7, HOXB13, HOXB7, HOXB9, HOXC10, HOXC11, HOXC12, HOXC13, HOXC4, HOXC5, HOXC6, HOXC8, HOXC9, HOXD10, HOXD13, HOXD9, HP, HPD, HPGD, HPN, HRK, HS3ST3B1, HS3ST6, HSD11B1, HSPB7, HTR2A, HTR3A, HTRA1, HUNK, HYDIN, ID2, IFNLR1, IGF2, IGF2BP1, IGF2BP2, IGFBP3, IGFBP5, IGFBPL1, IGFL2, IGFN1, IGLON5, IGSF1, IGSF10, IGSF5, IL17D, IL17RB, IL17RE, IL18R1, IL1A, IL1R1, IL1RN, IL20RA, IL2RA, IL36B, IL40, IL4I1, IMPA1, IMPDH1, IMPG2, INA, INAFM2, INMT, INPP4B, INS-IGF2, IPCEF1, IQCK, IQGAP3, IRF6, IRX6, ISL2, ISLR2, ITGA7, ITGB4, ITGB5, ITGB8, ITIH2, ITIH4, ITPKA, JPH3, JUNB, KALRN, KCNA6, KCNAB1, KCND3, KCNF1, KCNG1, KCNG3, KCNH1, KCNIP1, KCNIP3, KCNJ10, KCNJ13, KCNJ4, KCNK10, KCNK17, KCNK2, KCNK5, KCNMA1, KCNN3, KCNQ2, KCNS1, KCP, KIAA1210, KIAA1549L, KIAA2012, KIF11, KIF14, KIF18A, KIF18B, KIF20A, KIF23, KIF26B, KIF2C, KIF4A, KIRREL2, KL, KLF15, KLF2, KLHDC7A, KLHL29, KLHL31, KLHL4, KLHL9, KLK1, KLK14, KLK2, KLK6, KLRC4, KLRF1, KNL1, KPNA2, KREMEN2, KRT18, KRT222, KRT4, KRT8, KRT9, L1CAM, LAD1, LAMA1, LAMA2, LAMC2, LBH, LBX2, LCA5, LCN9, LDB2, LDHD, LEF1, LEFTY2, LEMD1, LEPR, LGI4, LHCGR, LHFPL2, LHX2, LHX4, LILRA5, LILRA6, LILRB5, LINGO2, LMCD1, LMNB1, LMNTD1, LMX1A, LOC124904411, LOXL1, LPA, LPAR3, LRFN4, LRFN5, LRP1B, LRP2, LRRC2, LRRC20, LRRC3, LRRC31, LRRC4B, LRRC66, LRRC70, LRRC71, LRRN1, LRRN4CL, LRRTM4, LTBP1, LTBP2, LTK, LY6K, LYLDT1, LYPD1, MAB21L1, MACC1, MAD2L1, MAEL, MAG, MAGEE2, MAL, MAL2, MAN1C1, MANEAL, MAOA, MAP1LC3C, MAP2, MAP3K5, MAP7, MAPK10, MAPK15, MAPK4, MARCHF4, MAST1, MATK, MATN2, MB, MBOAT2, MCM10, MCOLN3, MCTP2, MDH1B, MEDAG, MEGF10, MELK, MET, MFAP4, MGAM2, MGLL, MINDY4, MIOX, MKI67, MLLT11, MLLT3, MLXIPL, MMP1, MN1, MND1, MOBP, MORN5, MPP7, MPPED1, MPV17L, MRAP, MRAP2, MRI1, MRO, MROH7, MS4A1, MS4A14, MSI1, MSL3B, MSLN, MST1R, MSTN, MT1G, MT1H, MT3, MTAP, MTHFD2, MTMR7, MTNR1A, MUC12, MXRA8, MYBL1, MYBL2, MYBPC2, MYCL, MYH15, MYH2, MYL2, MYL4, MYLK, MYLK2, MYLK4, MYMX, MYO10, MYO1D, MYO3B, MYO5B, MYRFL, MYRIP, MYT1, MYT1L, N4BP3, NALF1, NCAM1, NCAPG, NCAPH, NCMAP, NCR3LG1, NDC80, NDNF, NDST3, NDST4, NEB, NEDD9, NEFM, NEIL1, NEIL3, NEK11, NEK2, NETO1, NEURL1, NEUROG2, NFATC4, NFE2, NFKBIZ, NGEF, NGF, NHLH2, NID1, NIPAL1, NIPAL4, NKAIN2, NKAIN3, NKAIN4, NKD1, NKD2, NKX2-2, NKX3-2, NLGN1, NME5, NME8, NME9, NMNAT3, NMUR2, NNAT, NNMT, NPHP1, NPHS1, NPNT, NPPC, NPY1R, NPY2R, NQO1, NR2E1, NR2F1, NR4A1, NR4A2, NREP, NRG4, NRXN3, NSG2, NT5DC3, NT5E, NTF3, NTF4, NTNG1, NTRK2, NUF2, NUGGC, NUSAP1, NUTM2E, NWD1, NXPE2, NXPH2, NXPH3, NXPH4, ODAD2, OIP5, OLAH, OLFM1, OLFM4, OLIG1, OLR1, OPCML, ORC1, ORC6, OSR2, OTX1, OVGP1, P2RY12, P2RY14, P3H2, PACRG, PAK5, PALM3, PALMD, PANK1, PAPPA, PAQR4, PAQR5, PAX1, PAX2, PAX6, PAX9, PBK, PCBP3, PCDH10, PCDH15, PCDH19, PCDH7, PCDH8, PCDHA12, PCDHA4, PCDHA5, PCDHA7, PCDHA8, PCDHB1, PCDHB11, PCDHB2, PCDHGA7, PCDHGB3, PCLAF, PCOLCE2, PCP4, PCSK9, PCYT1B, PDE1C, PDE3B, PDE4D, PDGFD, PDK4, PDZK1IP1, PDZRN3, PEBP4, PEG10, PENK, PF4V1, PFKP, PGCKA1, PGF, PGR, PHACTR1, PHACTR3, PHGDH, PHLDA1, PHLDA2, PHOX2A, PHYHD1, PI16, PI3, PIMREG, PIP5K1B, PITPNM3, PITX1, PITX2, PIWIL2, PKDCC, PKDREJ, PKHD1, PKIA, PKMYT1, PLAC1, PLAC9, PLCB4, PLD4, PLEKHB1, PLEKHD1, PLEKHG4B, PLIN5, PLK1, PLPP2, PLPP3, PLPP4, PLS1, PLSCR4, PM20D1, PM20D2, PMEPA1, PMP2, PNMA5, PNMT, PNPLA1, PNRC1, PNRC2, PODN, POF1B, POLQ, POMC, POPDC1, POTEM, PPFIA4, PPP1R1A, PPP1R42, PPP2R2B, PPP2R2C, PRAC1, PRAC2, PRAM1, PRAME, PRC1, PRDM6, PRDM8, PRICKLE2, PRKG1, PRKG2, PRKN, PRND, PROKR1, PROS1, PRPH, PRPH2, PRR11, PRRX1, PRSS51, PTCH2, PTGDR, PTGER2, PTH2R, PTPN5, PTPRH, PTPRN, PTPRZ1, PTTG1, PVALB, QPCT, QRFPR, RAB27B, RAB36, RAB38, RAB3C, RAB40A, RAC3, RACGAP1, RAD51, RAD54L, RADX, RAP1GAP2, RASSF9, RBFOX1, RBM24, RBMS3, RBP1, RBP4, RCN3, RCOR2, RDH10, RDH5, REC8, RECQL4, REEP1, RELN, RERGL, RFX2, RGS1, RGS20, RGS22, RGS4, RGS6, RGS7, RGS7BP, RGS9BP, RHBG, RHCG, RHOBTB3, RHOV, RHPN2, RIMS4, RIPPLY3, RNASE1, RNF180, RNF212, RNF32, RNFT2, ROR1, RPP25, RRM2, RSPH1, RSPH4A, RSPO2, RSPO3, RSPO4, RUNDC3B, RUNX2, S100A1, S100A9, S1PR5, SACK1D, SAMD11, SAMD4A, SAMD5, SAPCD2, SAXO2, SCG3, SCG5, SCN11A, SCN1A, SCN2B, SCN4A, SCNN1B, SCNN1G, SCUBE1, SDC1, SDR16C5, SDS, SEC14L2, SEC14L4, SEC14L6, SEMA5A, SERPINA5, SERPINB5, SERPINF1, SERPINF2, SERTAD4, SFN, SFRP1, SFRP2, SFTPD, SGCA, SGCE, SGO1, SH3BGRL2, SH3GL2, SHANK2, SHCBP1, SHF, SHH, SHISA3, SHISA8, SHISA9, SHISAL2A, SHOX2, SIGLEC1, SIGLEC8, SIM2, SIPA1L1, SIPA1L2, SKA1, SKA3, SLAMF9, SLC12A1, SLC14A1, SLC15A1, SLC15A2, SLC16A12, SLC16A6, SLC16A9, SLC17A7, SLC1A6, SLC22A17, SLC22A6, SLC22A8, SLC24A5, SLC25A27, SLC25A41, SLC26A7, SLC27A2, SLC29A1, SLC29A4, SLC2A1, SLC2A12, SLC30A10, SLC30A3, SLC38A4, SLC38A8, SLC39A14, SLC41A2, SLC47A1, SLC4A10, SLC4A11, SLC52A1, SLC52A3, SLC5A5, SLC6A1, SLC6A12, SLC6A17, SLC6A4, SLC7A1, SLC7A11, SLC7A8, SLC9C1, SLC9C2, SLCO1A2, SLCO2A1, SLCO4A1, SLIT2, SLITRK2, SLITRK5, SLITRK6, SLN, SMAD9, SMOC1, SMOC2, SMTNL2, SNAI3, SNAP25, SNAP91, SNCB, SNED1, SNTG1, SOAT2, SOCS2, SORL1, SOX10, SOX11, SOX6, SP9, SPAAR, SPAG17, SPAG5, SPATA9, SPC24, SPC25, SPIB, SPINK1, SPIRE2, SPNS2, SPNS3, SPOCD1, SPOCK1, SPP1, SPRN, SPRR2B, SPRR2E, SRL, SRPX, SRSF12, SSPN, SSTR2, SSUH2, ST6GAL1, ST6GALNAC2, ST6GALNAC5, ST8SIA2, STAC2, STEAP1B, STEAP4, STK33, STMN2, STMN4, STOML3, STON2, STRA6, STXBP5L, STYK1, SULF1, SUPT3H, SUSD1, SUSD2, SV2A, SV2B, SVEP1, SYNDIG1, SYNDIG1L, SYNGR3, SYNGR4, SYNJ2, SYNPO2, SYT1, SYT13, SYT2, SYTL2, SYTL5, TACC3, TAF11L12, TAFA1, TAFA5, TBC1D9, TBX20, TBX3, TBX5, TBXA2R, TBXT, TCEAL2, TCERG1L, TDO2, TDRD15, TDRD6, TEDC2, TEKT2, TEKT3, TENM3, TESK2, TEX11, TEX14, TEX15, TEX26, TFAP2C, TFCP2L1, TFF3, TFPI, TFPI2, TFRC, TGFB3, TGM5, TH, THBD, THBS2, TICRR, TIMD4, TIMP3, TIPE3, TK1, TLCD3B, TLDC2, TLX1, TM4SF19, TMC3, TMC6, TMEFF2, TMEM119, TMEM131L, TMEM132A, TMEM132D, TMEM156, TMEM176A, TMEM178A, TMEM204, TMEM220, TMEM233, TMEM255A, TMEM266, TMEM52B, TMEM63C, TMSB15A, TNFRSF11B, TNFRSF12A, TNFRSF13C, TNFSF9, TNIK, TNNT1, TNNT2, TNS4, TOP2A, TP53TG3D, TP73, TPD52L1, TPX2, TRAPPC3L, TREM1, TRIB3, TRIM43, TRIM46, TRIM47, TRIM49B, TRIM51G, TRIM59, TRIM61, TRIM73, TRIP13, TROAP, TRPM3, TSPAN12, TSPAN18, TSPAN7, TTK, TTYH1, TUBAL3, TUBB, TUBB1, TUBB2B, TUBB3, TUBB4A, TWIST1, TXNDC16, UBE2C, UBE2T, UBL4B, UGT3A2, UNC5A, UNC5D, UNC80, UPK1B, UPP2, USP53, UST, VAMP5, VAX2, VENTX, VGF, VGLL3, VGLL4, VIP, VIPR1, VIPR2, VIT, VNN2, VPREB3, VPS52, VSNL1, VSTM5, VTN, VWA3A, VWA5B1, WDR62, WDR72, WDR76, WNT10A, WNT4, WNT6, WT1, XIRP2, XKR7, XKRX, XRCC2, ZBED2, ZC2HC1C, ZC3H12B, ZDHHC11, ZFHX2, ZFP2, ZFPM2, ZIC3, ZMAT1, ZMAT4, ZMYND12, ZNF208, ZNF214, ZNF257, ZNF280A, ZNF367, ZNF391, ZNF493, ZNF506, ZNF536, ZNF560, ZNF610, ZNF676, ZNF69, ZNF695, ZNF728, ZNF730, ZNF763, ZNF793, ZNF835, ZNF860, ZNF883, ZNF90, ZNF98, ZNF99, ZSCAN1, ZSCAN18, ZSWIM5, ZWINT
Column: 12672_2025_3611_MOESM1_ESM.xlsx-DEGs-ADARB2-AS1

Genes (474): ABCA1, ABI3BP, ACD, ACKR1, AGER, AGO1, AGO2, AGO3, AGO4, AGR2, AGT, AIM2, AIMP2, AKT1, ANAPC1, ANAPC10, ANAPC11, ANAPC2, ANAPC4, ANAPC5, ANAPC7, ANXA5, APEX1, ARHGAP18, ASF1A, ASS1, ATF7IP, ATM, AURKB, B3GAT1, BACH1, BCL2, BCL2L1, BCL2L11, BIRC5, BMAL1, BMI1, BRAF, BRCA1, BRD7, BTG3, BUB1, BUB1B, CABIN1, CALCA, CALR, CAV1, CAVIN1, CBS, CBX2, CBX4, CBX6, CBX8, CCNA1, CCNA2, CCND1, CCNE1, CCNE2, CD44, CDC16, CDC23, CDC26, CDC27, CDC42, CDK1, CDK2, CDK4, CDK6, CDKN1A, CDKN1B, CDKN2A, CDKN2AIP, CDKN2B, CDKN2C, CDKN2D, CEBPB, CEBPG, CENPA, CHEK1, CIP2A, CKB, CLU, CNOT6, CNOT6L, CPEB1, CRTC1, CRTC2, CSNK2A1, CTNNAL1, CTSD, CTSZ, CXCL8, CXCR2, CYP3A4, DAXX, DEK, DKC1, DKK1, DNAJC2, DNM1L, DNMT3A, DPY30, DUSP4, DUSP6, E2F1, E2F2, E2F3, E2F7, ECRG4, EED, EEF1A1, EEF1B2, EGFR, EGR1, EHF, EHMT1, EHMT2, EIF5A, ELN, ENG, EP400, ERBB2, EREG, ERF, ERGIC2, ERRFI1, ESR2, ETS1, ETS2, EWSR1, EZH2, FANCD2, FGF2, FGFR2, FIS1, FOS, FOXA1, FOXA2, FOXA3, FOXM1, FOXO1, FZR1, G6PD, GADD45G, GAPDH, GJA1, GNAO1, GPI, GSK3B, GUCY2C, H2AB1, H2AC14, H2AC18, H2AC19, H2AC20, H2AC4, H2AC6, H2AC7, H2AC8, H2AX, H2AZ1, H2BC1, H2BC11, H2BC12, H2BC12L, H2BC13, H2BC14, H2BC15, H2BC17, H2BC21, H2BC26, H2BC3, H2BC5, H2BC9, H3-3A, H3-3B, H3-4, H3C1, H3C10, H3C11, H3C12, H3C13, H3C14, H3C15, H3C2, H3C3, H3C4, H3C6, H3C7, H3C8, H4C1, H4C11, H4C12, H4C13, H4C14, H4C15, H4C16, H4C2, H4C3, H4C4, H4C5, H4C6, H4C8, H4C9, HAVCR2, HBEGF, HDAC1, HELLS, HEPACAM, HIF1A, HIRA, HJURP, HMGA1, HMGA2, HNRNPA1, HRAS, HSPA1A, HSPA5, HSPA9, HSPB1, HYOU1, ID1, ID2, IDH1, IDO1, IFI16, IFNG, IGF1, IGF1R, IGFBP1, IGFBP3, IGFBP5, IGFBP7, IL12B, IL15, IL21, IL4, IL6, ILF3, ING1, IRF3, IRF5, IRF7, IRS1, ITGB4, JAK2, JDP2, JUN, KAT6A, KCNJ12, KDM2B, KDM6B, KIF2C, KIR2DL4, KIT, KL, KRAS, KRT5, LDLRAP1, LGALS9, LMNA, LMNB1, MAD2L1, MAD2L1BP, MAGEA2, MAML1, MAP2K1, MAP2K3, MAP2K4, MAP2K6, MAP2K7, MAP3K1, MAP3K5, MAP4K4, MAPK1, MAPK10, MAPK11, MAPK14, MAPK3, MAPK7, MAPK8, MAPK9, MAPKAPK2, MAPKAPK3, MAPKAPK5, MCL1, MCM3AP, MCRS1, MDM2, MECP2, MFN1, MIF, MINK1, MKNK1, MMP7, MORC3, MOV10, MRE11, MSN, MTOR, MXD1, MYBL2, MYC, NAMPT, NBN, NCAM1, NDN, NDRG1, NEK6, NFKB1, NINJ1, NOX4, NPTXR, NR1H2, NSMCE2, NTN4, OPA1, PARP1, PAX3, PBRM1, PCNA, PDGFB, PEBP1, PGD, PGR, PHB1, PHC1, PHC2, PHC3, PIAS4, PIK3CA, PIM1, PIN1, PLA2R1, PLAUR, PLK1, PML, PNPT1, POT1, POU2F1, PPARD, PPARG, PPM1D, PPP1R13B, PRG2, PRKAA2, PRKCD, PRKCI, PRKDC, PRL, PROX1, PSMB5, PSMD14, PTEN, RAC1, RAD50, RAF1, RAN, RASSF1, RB1, RBBP4, RBBP7, RBL1, RBL2, RBM38, RBP2, RBX1, RECQL4, RELA, RHOA, RING1, RIT1, RNASET2, RNF114, RNF2, RPL5, RPS27A, RPS6KA1, RPS6KA2, RPS6KA3, RPS6KA6, RRM1, RRM2, RXRB, S100A6, SATB1, SCMH1, SELENON, SENP1, SHC1, SIRT1, SIRT3, SIRT6, SKIL, SLC13A3, SLC16A7, SMAD1, SMAD2, SMAD3, SMAD4, SMAD5, SMAD6, SMAD7, SMAD9, SMARCA2, SMARCB1, SMC5, SMC6, SMURF2, SNAI1, SOD2, SOX5, SP1, SPINT2, SREBF1, SRF, SRSF1, SRSF3, STAT1, STAT3, STAT6, SUN1, SUZ12, TADA3, TAGLN, TBX2, TBX3, TCF3, TERF1, TERF2, TERF2IP, TERT, TFDP1, TGFB1, TGFB2, TINF2, TMEM140, TNF, TNFSF13, TNIK, TNRC6A, TNRC6B, TNRC6C, TOP1, TOPBP1, TP63, TP73, TRIM10, TSC22D1, TSLP, TWIST1, TXN, TYMS, UBA52, UBB, UBC, UBE2C, UBE2D1, UBE2E1, UBE3A, UBN1, UHRF1, ULK3, WNT16, WNT5A, WRN, YBX1, YPEL3, YY1, ZBTB7A, ZMAT3, ZMPSTE24, ZMYND11, ZNF148
Column: 12672_2025_3611_MOESM1_ESM.xlsx-csgene-TP53

Genes (210): ANLN, ARHGAP11A, ARHGEF39, ASF1B, ASPM, ATAD2, ATAD5, ATOH8, AUNIP, AURKA, AURKB, BARD1, BIRC5, BLM, BRCA1, BRCA2, BRIP1, BUB1, BUB1B, C21orf58, C4orf46, CBX7, CCNA2, CCNB1, CCNB2, CCNE1, CCNE2, CCNF, CDC20, CDC25C, CDC45, CDC6, CDC7, CDCA2, CDCA3, CDCA5, CDCA7, CDCA8, CDK1, CDKN3, CDT1, CENPA, CENPE, CENPF, CENPH, CENPI, CENPK, CENPL, CENPM, CENPN, CENPU, CEP55, CHAF1A, CHAF1B, CHEK1, CKAP2, CKAP2L, CKS2, CLSPN, CNIH2, DDIAS, DEPDC1, DEPDC1B, DIAPH3, DLGAP5, DSN1, DTL, DTYMK, E2F1, E2F2, E2F7, E2F8, ECT2, EME1, ERCC6L, ESCO2, ESPL1, EXO1, EZH2, FAM111B, FANCA, FANCB, FANCC, FANCI, FBXO43, FEN1, FOXM1, FXYD5, GAS2L3, GGH, GINS1, GINS2, GINS4, GPR19, GTSE1, H2AZ1, HASPIN, HECA, HJURP, HMMR, IQGAP3, KIF11, KIF14, KIF15, KIF18A, KIF18B, KIF20A, KIF20B, KIF23, KIF2C, KIF4A, KNL1, KNTC1, KPNA2, LHX2, LMNB1, MAD2L1, MCM10, MCM2, MCM4, MCM6, MCM8, MELK, MKI67, MND1, MTFR2, MYBL1, MYBL2, NCAPG, NCAPG2, NCAPH, NDC80, NEIL3, NEK2, NEMP1, NT5DC1, NUF2, NUSAP1, OIP5, ORC1, ORC6, PAQR4, PASK, PBK, PCLAF, PCNA, PIMREG, PKMYT1, PLK1, PLK4, POC1A, POLQ, PRC1, PRIM1, PRR11, PSMC3IP, PTTG1, RACGAP1, RAD51, RAD51AP1, RAD54L, RBL1, RECQL4, RFC3, RFC4, RIPPLY3, RMI2, RNASEH2A, RRM2, SACK1D, SAMD11, SFXN1, SGO1, SGO2, SHCBP1, SKA1, SKA3, SLC7A8, SMC4, SPAG5, SPC24, SPC25, SPDL1, ST6GALNAC6, STIL, SUV39H1, TACC3, TEDC2, TICRR, TK1, TLCD3B, TOP2A, TP73, TPX2, TRAIP, TRIM24, TRIM59, TRIP13, TROAP, TSPAN17, TTK, TYMS, UBE2C, UBE2T, WDR62, WDR76, XRCC2, ZNF367, ZWILCH, ZWINT
Column: 12672_2025_3611_MOESM1_ESM.xlsx-MEgreen-PTGER2

Genes (9): CCNE2, E2F2, E2F7, HJURP, KIF2C, LMNB1, MAD2L1, RECQL4, UBE2C
Column: 12672_2025_3611_MOESM1_ESM.xlsx-Degree-TP73

Genes (9): BUB1B, CCNE2, CENPA, E2F7, HJURP, KIF2C, LMNB1, MAD2L1, RECQL4
Column: 12672_2025_3611_MOESM1_ESM.xlsx-Betweenness-TP73

Genes (22): AURKB, BIRC5, BUB1, BUB1B, CCNA2, CCNE1, CCNE2, CDK1, CENPA, CHEK1, E2F1, EZH2, HJURP, KIF2C, LMNB1, MAD2L1, MYBL2, PLK1, RECQL4, RRM2, TP73, UBE2C
Column: 12672_2025_3611_MOESM1_ESM.xlsx-Elastic_Net-FOXM1

Paper: PMC12480273
